Paper: PMC7658235
Gene lists read by software from the paper's tables and supplementary files (Rummagene). Names were converted to human gene symbols, whatever the organism studied; row order is not kept.

Column: 41598_2020_Article_76510.nxml--Gene
Caption: addition to assessing DEG and GSEA, we further employed a DeMAND network-based system biological approach**3**  MoA genes of AZA responder and non-responder revealed by DeMAND analysisUBCPFDN2GNL3LERO1LBSACM1LPSMA2PSMB4XRN1PSMD8RPL26L1PSMB2NDUFAB1ZNF622KRR1BOP1PSMB6CUL2RPLP2ERCC4PDIA3
Genes (20): RPL26L1 PFDN2 PSMB6 PDIA3 NDUFAB1 ERO1B SACM1L KRR1 XRN1 GNL3L RPLP2 PSMB4 ERCC4 PSMB2 PSMD8 CUL2 ZNF622 UBC BOP1 PSMA2
